Gene lists read by software from the paper's tables and supplementary files (Rummagene). Names were converted to human gene symbols, whatever the organism studied; row order is not kept.

Genes (73): ALCAM, ANPEP, AXL, AZU1, CASP3, CCL15, CCL16, CCL2, CCL24, CD163, CD93, CDH5, CHI3L1, CHIT1, CNTN1, COL1A1, CPA1, CPB1, CSTB, CTSD, CTSZ, CXCL16, DLK1, EGFR, EPHB4, FABP4, FAS, GDF15, GP6, GRN, HSPG2, ICAM2, IGFBP1, IGFBP7, IL17RA, IL1R1, IL1R2, IL6R, ITGB2, KLK6, LTBR, MB, MEPE, MMP2, MMP3, MMP9, MPO, PCSK9, PECAM1, PGLYRP1, PI3, PLAUR, PON3, PRTN3, RARRES2, RETN, SCGB3A2, SELE, SELP, SFTPD, SPON1, SPP1, TFF3, TFPI, TIMP4, TNFRSF10C, TNFRSF11B, TNFRSF14, TNFRSF1A, TNFRSF1B, TNFSF13B, TREML2, TRRAP
Column: cdt-16-04-62-supplementary.pdf-2-Protein; cdt-16-04-62-supplementary.pdf-3-Protein

Paper: PMC13554397
